Paper: PMC5932282
Gene lists read by software from the paper's tables and supplementary files (Rummagene). Names were converted to human gene symbols, whatever the organism studied; row order is not kept.

Column: v1.xml-Table_1-Genename
Genes (9): BHMT BHMT2 CBS CTH MTHFR MTR MTRR TCN1 TCN2
